Gene lists read by software from the paper's tables and supplementary files (Rummagene). Names were converted to human gene symbols, whatever the organism studied; row order is not kept.

Genes (155): ELOVL6, LPIN2, ABCG1, ABCD3, ACAT1, GPAT4, ABCB4, MDH2, GPD2, LRP4, HADHA, ACOT7, SLC27A4, SLC27A1, CROT, ANGPTL4, HSD17B12, LEPR, ACACA, ACACB, AGPAT3, SLC22A5, ETFB, CAV1, AQP3, HMGCL, HSD17B4, TXNIP, MLYCD, CRAT, HMGCR, DAGLA, ACAA2, LDHA, GPD1, SDHA, ACSL1, OGDH, CPT1B, CD36, SCARB2, SCD, ALDH3A2, CPT2, SLC25A10, ACO2, ECI2, ETFDH, ACOT9, ACSS2, CYP4X1, MDH1, CS, IDH1, LIPG, AGPAT5, MGLL, CES1, FADS1, SREBF1, PDHX, FASN, ACOT2, PLIN2, FABP3, PDK4, ACOX1, ACLY, FABP4, SLC27A5, ACADL, HIBCH, ELOVL7, ACAA1, FH, PDHB, APOE, ACSL5, IDH3B, BDH1, VDAC3, FADS2, LIPA, GPAM, ACADS, PNPLA2, ACAD8, ETFA, ACO1, HACL1, ADIPOR2, ACAD10, CYP27A1, ABCG2, SUCLG2, LIPE, PLIN1, AGPAT2, HADH, CPT1A, UCP3, IDH3G, ALDH3A1, ACAD9, ACADM, DECR1, PLTP, ELOVL5, VDAC1, PCTP, SDHB, DECR2, RAB9A, PDK1, ACADVL, ACSL3, ACOT8, SCARB1, IDH2, ACSM3, VDAC2, GYS2, SUCLG1, ABCD2, HADHB, ACOT1, IDH3A, SDHC, SUCLA2, CIDEC, VLDLR, SDHD, SLC27A2, DGAT1, LRP3, SLC10A1, UCP2, EHHADH, CHPT1, PEX11A, SLC10A2, NPC1, ACOT4, ALDH9A1, ABCA1, APOD, FABP5, CES3, LDLR, DGAT2, ECH1, SLC25A20, LPL, DAGLB, ACSL4
Column: 41416_2019_711_MOESM5_ESM.xlsx-Sheet1-Gene_Name
Caption: boxes. Gene expression analysis of an unbiased list of 163 different genes (Supplementary Table **S4**)  Supplementary Table S4

Paper: PMC7078291
